Source: Rummagene, which extracts columns of genes from supplementary tables. Genes are given as human symbols even where the study used another organism, and not in the table's order.

Genes (11): ATP5PF F10 F11 F12 F2 F3 F5 F7 F8 F9 MAX
Column: main.nxml--Unnamed_0
Caption: hosts and the most significant parameters were assayed for a morphometric study (Table 1, **Table 2**)  Biometric data of Trichuris adult female groups: T. suis isolated from Sus scrofa domestica, T. trichiura isolated from P. troglodytes, T. colobae from C. g. kikuyensis, T. ursinus from P. ursinus and Trichuris sp. from Macaca sylvanus. † Significant differences between T. suis (Cutillas et al., 2009), T. trichiura (Cutillas et al., 2009), T. colobae (Cutillas et al., 2014) and T. ursinus compared to Trichuris sp. from M. sylvanus (P < 0.001)MAXF1F2LPF3F4F5F6F7F8F9F10F11F12F13

Paper: PMC6551462
